Paper: PMC11264885
Gene lists read by software from the paper's tables and supplementary files (Rummagene). Names were converted to human gene symbols, whatever the organism studied; row order is not kept.

Column: 12967_2024_5465_MOESM1_ESM.docx-0-Gene
Genes (13): CCL2 SLC27A1 SCD FASN IL6 G6PC1 SLC27A5 FABP1 CD36 PCK2 GAPDH HMGCR CYP7A1
